Paper: PMC9492672 (part 33 of 35)
Gene lists read by software from the paper's tables and supplementary files (Rummagene). Names were converted to human gene symbols, whatever the organism studied; row order is not kept.

Column: 41467_2022_33140_MOESM7_ESM.xlsx-322320_3_data_set_6842451_rh6lh-central_nervous_system_tumor
Caption: Based on manually curated information in the Ingenuity Pathway Analysis (IPA) database (Supplementary Data **4**)  Supplementary Data 4
Genes (1543): ABAT, ABCA13, ABCA7, ABCA8, ABCB10, ABCC10, ABCC3, ABCC9, ABCG8, ABHD12B, ABI2, ABI3BP, ABL1, ABTB3, ACHE, ACIN1, ACOT11, ACOT9, ACTN1, ACTN4, ACTR5, ACVR1, ACVR2A, ADAM12, ADAM19, ADAM8, ADAM9, ADAMTS12, ADAMTS13, ADAMTS4, ADAMTS5, ADAMTS7, ADARB1, ADCK5, ADCY4, ADCY8, ADCY9, ADGRA2, ADGRB1, ADGRB3, ADGRD1, ADGRG1, ADGRG4, ADGRV1, ADORA1, ADRA2A, ADRA2B, ADRA2C, AFAP1L1, AGAP2, AGAP3, AGO4, AJUBA, AK5, AK7, AK9, AKAP12, AKAP9, AKNA, AKT1, AKT2, AKT3, ALAD, ALCAM, ALDH1A1, ALDH5A1, ALDOC, ALK, ALLC, ALMS1, ALPK1, ALPK2, ALX1, ANGPT1, ANGPT2, ANGPT4, ANGPTL5, ANK2, ANKIB1, ANKRD11, ANKRD31, ANKRD34A, ANLN, ANXA1, ANXA2, AOAH, AOX1, APC, APEX1, ARAF, ARCN1, ARF4, ARHGAP32, ARHGAP33, ARHGAP35, ARHGAP5, ARID1A, ARID1B, ARID2, ARID5B, ARK2N, ARL13B, ARL4C, ARRB1, ART5, ASB2, ASCC2, ASPHD1, ASPM, ASTN2, ASXL1, ASXL3, ATAD3A, ATF4, ATF5, ATF7IP2, ATG2A, ATG5, ATG9B, ATM, ATN1, ATP1B1, ATP2A2, ATP5F1B, ATP6V1A, ATR, ATRX, ATXN1, AXDND1, AXIN1, AXIN2, AZIN2, B3GAT1, B3GNT3, B4GALT5, BAG1, BAG3, BAP1, BARHL1, BAX, BCAN, BCAR1, BCAS1, BCCIP, BCL11A, BCL2, BCL2L1, BCL2L12, BCL2L13, BCL6, BCLAF3, BCOR, BCORL1, BDKRB2, BDNF, BEST1, BIRC5, BLK, BLTP1, BLTP3B, BMF, BMP6, BMPR1A, BOC, BRAF, BRCA1, BRCA2, BRD4, BRD9, BRIP1, BRME1, BTG2, BUB1, BUD31, BZW1, C2CD4B, C2orf78, C5AR1, C6, C7orf25, C9orf43, CA1, CA12, CA2, CA9, CABYR, CACNA1A, CACNA1B, CACNA1C, CACNA1D, CACNA1G, CACNA1S, CACNG2, CACNG5, CADM1, CALB1, CALB2, CALD1, CALML6, CAMK2B, CAMTA1, CAP2, CAPN3, CAPN5, CARD11, CASP10, CASP2, CASP3, CASP6, CASP8, CASP8AP2, CASP9, CAST, CAT, CAV1, CBFA2T2, CBL, CBX8, CCDC33, CCDC40, CCDC66, CCDC71, CCDC80, CCDC9, CCL19, CCM2, CCND3, CCR2, CCR5, CCR6, CD109, CD14, CD163L1, CD180, CD200R1L, CD274, CD300C, CD38, CD3E, CD40, CD44, CD48, CD79A, CD93, CD99, CDC27, CDC42BPA, CDC42EP3, CDCA7L, CDCP2, CDH1, CDH18, CDH8, CDH9, CDIN1, CDK1, CDK12, CDK2, CDK3, CDK4, CDK5, CDK6, CDK8, CDKAL1, CDKL5, CDKN1A, CDKN1B, CDKN2A, CDKN2AIP, CDKN2B, CDKN2C, CDKN3, CDSN, CEP290, CEP41, CEP83, CFAP100, CFTR, CHD1, CHD7, CHEK1, CHEK2, CHERP, CHI3L1, CHID1, CHIT1, CHMP2A, CIC, CIITA, CILP2, CIPC, CIZ1, CKM, CLCA4, CLCN4, CLCN7, CLDN16, CLDN5, CLEC11A, CLEC17A, CLIP1, CLK2, CLK4, CLMP, CLTB, CLU, CMSS1, CMTR2, CNDP1, CNGA1, CNGA3, CNKSR2, CNTN6, CNTNAP2, CNTNAP4, COBL, COCH, COL11A1, COL12A1, COL14A1, COL1A1, COL1A2, COL22A1, COL26A1, COL27A1, COL3A1, COL4A1, COL4A2, COL4A3, COL4A4, COL5A3, COL6A5, COLQ, CPA5, CPED1, CREB3L2, CREBBP, CRIPTO, CRTC2, CSF1, CSF1R, CSF2RB, CSF3R, CSGALNACT2, CSMD3, CSNK1G2, CSPG4, CSRP1, CTBP2, CTCF, CTDNEP1, CTNNB1, CTR9, CTSA, CTU2, CUEDC2, CUL3, CUL4B, CXCL12, CXCL13, CXCL16, CXCL8, CXCL9, CXCR4, CXorf66, CYB561, CYB5R2, CYGB, CYP4X1, CYP51A1, DBH, DBNDD2, DBT, DCAF12, DCAF12L2, DCAF4, DCAF7, DCP1B, DDR1, DDR2, DDX3X, DDX4, DDX60L, DES, DGAT2, DGKZ, DHDH, DHODH, DHTKD1, DIAPH2, DIAPH3, DICER1, DIRAS1, DLAT, DLGAP1, DLK1, DMXL2, DNAAF8, DNAH10, DNAH6, DNAH8, DNASE2, DNM1L, DNM2, DNMT1, DNMT3A, DNTT, DOCK1, DOCK11, DOCK5, DPP10, DPP4, DPT, DRD5, DSPP, DST, DTNA, DVL2, DYDC2, DYNC1I1, DYNC2I1, E2F1, EBAG9, EBF1, ECT2, EEF2K, EFCAB13, EFCAB3, EFCAB6, EFEMP1, EFHC2, EFNA5, EFNB3, EGFL7, EGFR, EGR3, EHD4, EHMT1, EIF2AK3, EIF4G2, ELK1, ELMO1, ELOVL7, EMC1, EMCN, EME1, EMP3, ENC1, ENG, ENPP2, ENTPD4, EP300, EP400, EPCAM, EPDR1, EPHA1, EPHA2, EPHA3, EPHA4, EPHA5, EPHA8, EPHB1, EPHB2, EPHB6, ERBB2, ERBB3, ERBB4, ERCC2, ERMAP, ESR1, ESR2, ETV1, ETV4, EXOC5, EYA4, EZH2, F10, FA2H, FABP7, FADD, FAM107A, FAM111A, FAM120A, FAM151A, FAM167B, FAM171B, FAM174B, FAM184A, FAM186A, FAM3C, FAR2, FAS, FASLG, FAT1, FBLIM1, FBN3, FBXL13, FBXL17, FBXO11, FBXO9, FBXW7, FCHO2, FCHSD2, FDCSP, FEM1A, FER1L6, FERD3L, FGD5, FGF1, FGF14, FGF2, FGF5, FGFR1, FGFR2, FGFR3, FGFR4, FGR, FHIP1B, FKBP1A, FKBP9, FKRP, FLCN, FLNA, FLNC, FLRT2, FLT1, FLT3, FLT4, FN1, FNDC1, FOLH1, FOSL2, FOXA1, FOXG1, FOXM1, FOXO1, FOXO3, FOXP2, FOXRED1, FPR2, FRG1, FRK, FRMD4B, FRRS1, FUBP1, FURIN, GABRA2, GABRA6, GAD2, GALNT5, GAP43, GART, GATA4, GATAD2B, GBF1, GBP1, GDF15, GDPD4, GEMIN5, GFAP, GFM2, GFRA1, GHSR, GIMAP6, GLB1, GLDC, GLI1, GLI2, GLI3, GLIPR1, GLIS3, GNA11, GNAI1, GNAO1, GNAQ, GNAS, GNGT1, GOT1, GOT2, GPATCH4, GPNMB, GPR157, GPR158, GPR37, GPR50, GPRASP1, GPRC5B, GPRIN2, GPSM1, GPSM2, GREB1L, GRIA1, GRIN3B, GRIP2, GRK5, GRM3, GSK3B, GSR, GUCY2D, GXYLT1, HADHB, HAPLN2, HAPLN4, HBEGF, HDAC1, HDAC2, HDAC3, HDAC6, HDAC9, HERC1, HES6, HFE, HFM1, HGF, HIF1A, HIPK2, HIVEP3, HK2, HLA-E, HLF, HMCN1, HNRNPA2B1, HOMEZ, HOOK3, HOXA1, HOXA9, HOXD9, HPRT1, HRAS, HRH2, HRK, HS6ST1, HSD17B4, HSP90AA1, HSP90B1, HSPA5, HSPBP1, HSPG2, HTR1B, HYDIN, HYKK, HYOU1, ICAM3, ICE1, ID2, ID3, IDE, IDH2, IFI27, IFI30, IGF1, IGF1R, IGF2, IGFBP2, IGFBP3, IGFBP5, IGFBP6, IGFN1, IGSF21, IGSF3, IL10, IL12B, IL13, IL13RA1, IL13RA2, IL15, IL16, IL17RB, IL18, IL1A, IL1B, IL1R1, IL1RAPL2, IL2, IL24, IL2RA, IL3RA, IL4, IL6, IL7, IL9, IMPDH2, ING4, INSR, IPO5, IRAK1, IRAK4, IRF3, IRF4, IRS2, ITGAD, ITGAV, ITGB5, ITGB8, ITIH5, ITPKB, ITSN1, JAG1, JAK2, JAK3, JHY, JMJD8, JPH1, JUN, KANK2, KAT6A, KAT6B, KAZN, KBTBD4, KCNAB1, KCNIP1, KCNK1, KCNMA1, KCNMB1, KCNN2, KCNN3, KCP, KCTD11, KDM1A, KDM4C, KDM5A, KDM5C, KDM6A, KDM6B, KDR, KEL, KHDC3L, KHDRBS3, KIF21A, KIF3A, KIF5A, KIF7, KIT, KLF2, KLF3, KLF4, KLF6, KLHL21, KLK6, KLRC1, KLRF1, KMT2B, KMT2C, KMT5A, KNTC1, KRABD3, KRAS, KREMEN2, KRT2, KRT20, KRT24, KRT26, KSR2, KTN1, LAMA4, LAMB1, LAT2, LATS1, LCP1, LDB1, LDB3, LDLR, LDLRAD3, LECT2, LGR5, LHPP, LIG4, LIMK1, LIMK2, LLPH, LMOD3, LPAR1, LRIG1, LRIG2, LRP1, LRP1B, LRP2, LRRC17, LRRC32, LRRC4, LRRIQ1, LRRK2, LSR, LTBP4, LTF, LTK, LUM, LURAP1L, LY6E, LYST, MACF1, MAD2L1, MAG, MAGEF1, MAL, MAML3, MAP1LC3C, MAP2, MAP2K1, MAP3K1, MAP4K3, MAP4K4, MAP4K5, MAP7, MAPK11, MAPK14, MAPK8IP1, MAPK9, MARCKS, MARK4, MAST3, MAX, MAZ, MBD2, MBP, MCL1, MDM4, MECOM, MED12, MED6, MEN1, MEOX2, MERTK, MESP2, MET, MGLL, MGP, MIB1, MICU2, MIIP, MIOX, MKI67, MKNK1, MLH1, MLLT3, MMP1, MMP14, MMP15, MMP2, MMP9, MMRN2, MN1, MNX1, MOB4, MOBP, MOG, MON2, MPL, MPRIP, MRE11, MS4A1, MS4A7, MSC, MSH2, MSH6, MSI1, MSR1, MSRB3, MST1R, MT-CO1, MT-CO3, MT-CYB, MT-ND3, MT-ND4, MT-ND5, MT-ND6, MTOR, MUC13, MXI1, MYC, MYCBP2, MYCN, MYD88, MYH11, MYH9, MYO15A, MYO1D, MYO1G, MYO7B, MYOCD, MYRF, MYT1, NAMPT, NAP1L2, NAP1L3, NAV3, NBEA, NCAM1, NCOA1, NCOA6, NCOR1, NCOR2, NDRG2, NEBL, NEFH, NEGR1, NEK11, NEK6, NES, NET1, NF1, NF2, NFE2L3, NFIA, NHEJ1, NHERF1, NINJ2, NINL, NIPAL4, NIPBL, NISCH, NLGN2, NLRC3, NLRC5, NLRP3, NLRP5, NMB, NMT2, NOM1, NONO, NOP53, NOS1, NOS2, NOSIP, NOTCH1, NOTCH2, NOTCH3, NOTCH4, NOVA1, NPAP1, NPFFR2, NPPA, NR1H3, NR2E1, NR2F6, NR3C1, NR3C2, NRAS, NRP1, NRP2, NSD1, NTRK1, NTRK2, NTRK3, NUAK2, NUMBL, NUP210L, NUP35, NUP58, NUP88, NUPR1, OAZ1, OCLN, ODC1, OLFML1, OLIG1, OLIG2, OPLAH, OR1B1, OR7C2, OS9, OSMR, OTOP1, OTUD4, OTUD5, OTX2, P4HA2, PA2G4, PABPC1L, PADI6, PAH, PAIP2B, PALB2, PALLD, PANK2, PAPOLA, PAPPA, PARP1, PARP2, PARP4, PATZ1, PBRM1, PCDHB13, PCDHGA4, PCLO, PCMTD1, PCSK1, PCSK6, PCSK9, PDCD1, PDCD10, PDE4DIP, PDGFB, PDGFC, PDGFRA, PDGFRB, PDIA2, PDILT, PDK1, PDLIM5, PDP1, PDPK1, PDPN, PEBP4, PFKFB3, PGF, PGR, PGS1, PHF10, PHF6, PHLDA1, PI15, PIAS2, PICK1, PIGA, PIK3C2B, PIK3C2G, PIK3C3, PIK3CA, PIK3CB, PIK3CD, PIK3CG, PIK3R1, PIK3R4, PIM1, PIN1, PINK1, PKIA, PKM, PKP4, PLA2R1, PLAC8, PLAGL1, PLAU, PLB1, PLCB1, PLCG1, PLD1, PLEC, PLEKHA2, PLEKHA4, PLEKHD1, PLEKHG4B, PLXNA1, PLXNB3, PMP22, PMS2, PNLIPRP2, PODNL1, POGZ, POLA1, POLB, POLD1, POLE, POLQ, POLR2A, POLR2I, POR, POT1, POU3F1, POU3F4, PPARG, PPAT, PPCS, PPIB, PPM1D, PPME1, PPP2R1A, PRDM1, PRDM2, PREPL, PRG4, PRIM2, PRKAA1, PRKAA2, PRKAB1, PRKAR1A, PRKCB, PRKCD, PRKCE, PRKG2, PRKN, PRKRA, PRNP, PROK2, PROKR2, PROM1, PROSER3, PRR5, PRRC2A, PRRC2C, PRSS38, PRUNE2, PRX, PSD3, PSMA8, PSORS1C2, PSTPIP2, PTCH1, PTCH2, PTCHD3, PTEN, PTGS2, PTH1R, PTK7, PTPRD, PTX3, PVALB, PYCARD, PYGL, PYGO2, PZP, QKI, QSER1, QTGAL, RAB1A, RAC1, RAD1, RAD21, RADIL, RAF1, RAG1, RAPGEF2, RAPGEF4, RAPGEF5, RAPH1, RARA, RARB, RARG, RARRES2, RARS2, RASAL1, RASAL3, RASGRF1, RASSF1, RB1, RB1CC1, RBBP6, RBFOX1, RBL2, RBM10, RBM47, RBP1, RBPMS, RC3H2, RECK, RECQL, RELN, REST, RET, RETREG1, RFX1, RFX4, RGN, RGR, RHBG, RIBC2, RIC8A, RIMS2, RIN3, RIPK1, RIPK4, RLIM, RNF14, RNF20, RNF38, RNPEP, ROS1, RPAP1, RPTOR, RRM1, RRM2, RRM2B, RSF1, RSPH14, RSU1, RTTN, RUNX1, RUNX2, RUNX3, RYR1, RYR2, RYR3, S100A13, S100A4, S100A9, SAAL1, SACK1A, SAMD15, SAMD3, SAMD7, SAP130, SARM1, SAXO4, SCN10A, SCN7A, SCN9A, SCNN1G, SCRN3, SEC14L4, SEC14L5, SEC61G, SECISBP2L, SELE, SEMA3A, SEMA3B, SEMA4F, SEMA5A, SERINC2, SERPINA1, SERPINB7, SERPINC1, SERPINE1, SERPING1, SERPINI1, SETBP1, SETD2, SETD9, SEZ6L2, SF3B1, SF3B2, SFRP1, SH2B3, SH3GL3, SH3RF2, SH3TC2, SHC4, SHH, SHMT2, SHTN1, SI, SIM2, SIN3A, SKI, SKIC3, SLC12A2, SLC17A9, SLC19A1, SLC1A2, SLC1A6, SLC20A1, SLC22A1, SLC22A4, SLC22A5, SLC25A13, SLC26A3, SLC28A1, SLC2A2, SLC2A7, SLC37A4, SLC38A10, SLC39A11, SLC4A5, SLC5A7, SLC6A2, SLC6A3, SLC9A4, SLCO2B1, SLCO3A1, SLCO4C1, SLIT2, SLIT3, SLX4, SMAD2, SMAD3, SMAD4, SMARCA4, SMARCB1, SMC1A, SMC3, SMO, SMPD1, SMPD3, SMURF2, SNAI2, SNAPC4, SNCA, SNCAIP, SNU13, SOAT1, SON, SORD, SOWAHB, SOX11, SOX13, SOX17, SOX2, SOX5, SOX9, SPAG1, SPAM1, SPARC, SPAST, SPATA19, SPHK2, SPOCK3, SPON1, SPP1, SPRY3, SPTA1, SPTBN1, SRA1, SRC, SRRM2, SSTR2, ST18, ST8SIA1, STAB2, STAG2, STAT2, STAT3, STK11, STRA6, STRN3, STUB1, SUFU, SULT1C2, SUMO3, SUPT7L, SUV39H1, SV2B, SYBU, SYNE1, SYNGR1, SYNJ1, SYNJ2, SYNPO2, SYP, SYS1, TAB1, TACR3, TAF13, TAF8, TAGLN, TAOK1, TARS2, TASP1, TAT, TBC1D10C, TBC1D30, TBK1, TBP, TBR1, TBX21, TCF4, TCF7L2, TCN1, TDG, TDRD3, TEK, TEKT5, TENT5C, TERF1, TERF2, TERT, TET2, TEX15, TF, TFPI, TFPI2, TGFB1I1, TGFB2, TGFBI, TGFBR2, THAP3, THBS1, THEMIS, TIGD7, TIMP1, TINF2, TJP1, TLE3, TLN1, TLR4, TM4SF5, TMC6, TMEM147, TMEM184A, TMEM200A, TMEM209, TMEM87B, TMEM95, TMIE, TMPRSS13, TMPRSS15, TMPRSS4, TMPRSS6, TNC, TNF, TNFAIP6, TNFRSF1A, TNFRSF1B, TNFSF10, TNFSF12, TNFSF9, TNK2, TNN, TNPO1, TNRC6A, TNRC6B, TOP2A, TOP2B, TP53, TP53TG5, TP63, TP73, TPBG, TPR, TRAF3, TRAF7, TRAM2, TRIM33, TRIM56, TRIM7, TRIML2, TRIO, TRIOBP, TRIP11, TRPC6, TRPM1, TRPV2, TRRAP, TSC1, TSC2, TSHZ2, TSHZ3, TSPAN8, TSPEAR, TSPOAP1, TSPYL1, TSPYL4, TSPYL5, TTN, TUBA4A, TUBA8, TUBB1, TUBB2A, TUBB4A, TUBB4B, TUBD1, TUBE1, TUBG2, TULP4, TUSC3, TUT7, TVP23A, TXNRD2, TYMS, UBAC1, UBXN8, UGT8, UHRF1, ULK2, ULK3, UNC13D, UNC93B1, UPF3A, UQCC5, URI1, USF3, USH1C, USH2A, USHBP1, USP1, USP11, USP2, USP20, USP36, USP37, USP9X, UTP18, UVSSA, VAMP5, VANGL1, VAV3, VBP1, VCAM1, VCPIP1, VEGFA, VEGFB, VEGFC, VEGFD, VEZF1, VHL, VTCN1, VTN, VWF, WAC, WDR48, WDR73, WHRN, WNK2, WNT3, WNT5A, WNT6, WRAP73, WRN, WT1, XPO6, XRCC2, XRCC5, YAP1, YWHAB, YWHAH, YWHAQ, YY1, ZBTB20, ZBTB33, ZBTB37, ZBTB4, ZC3HAV1L, ZCCHC12, ZDHHC4, ZEB2, ZFHX3, ZFPM1, ZFX, ZFYVE19, ZIC1, ZIC4, ZMIZ1, ZMYM3, ZNF214, ZNF215, ZNF274, ZNF280B, ZNF283, ZNF335, ZNF346, ZNF365, ZNF384, ZNF423, ZNF480, ZNF512B, ZNF516, ZNF532, ZNF536, ZNF569, ZNF599, ZNF646, ZNF660, ZNF772, ZNF804A

Column: 41467_2022_33140_MOESM7_ESM.xlsx-322320_3_data_set_6842451_rh6lh-cerebrovascular_dysfunction
Caption: Based on manually curated information in the Ingenuity Pathway Analysis (IPA) database (Supplementary Data **4**)  Supplementary Data 4
Genes (347): ABCA1, ABCC8, ACE, ACHE, ACTA2, ADA, ADA2, ADCY8, ADIPOQ, ADORA2A, ADRA1A, ADRA1B, ADRA1D, ADRA2A, ADRA2B, ADRA2C, ADRB1, ADRB2, AGER, AGTR1, AIFM1, AKT1S1, ALB, ANGPT1, ANGPT2, ANKIB1, AOC3, APOA1, APOB, APOE, APOH, APP, AQP4, AR, ATP1A1, ATP1A4, ATP2C1, ATP4A, ATP4B, BCHE, BCL6, CA1, CA12, CA13, CA14, CA2, CA3, CA4, CA5A, CA5B, CA6, CA7, CA9, CACNA1B, CACNA1C, CACNA1D, CACNA1F, CACNA1S, CACNA2D1, CACNB1, CACNB2, CACNB3, CACNG1, CARTPT, CCM2, CCR5, CD1D, CD36, CDH2, CDK5, CHRM1, CHRM2, CHRM3, CHRM4, CHRM5, CHRNA1, CHRNA10, CHRNA2, CHRNA3, CHRNA4, CHRNA5, CHRNA6, CHRNA9, CHRNB1, CHRNB2, CHRNB3, CHRNB4, CHRND, CHRNE, CHRNG, CLU, COL4A1, COLGALT1, CST3, CX3CL1, CXCL16, CYBB, DDC, DHPS, DLG2, DRD1, DRD2, DRD3, DRD4, DRD5, EDN1, EDNRA, EGFR, EIF2A, ENG, ENTPD1, ESR1, ETS2, F10, F11, F13A1, F2, F2R, FABP3, FAS, FBN2, FER, FLT1, FN1, GAA, GABRA1, GABRA2, GABRA3, GABRA4, GABRA5, GABRA6, GABRB1, GABRB2, GABRB3, GABRD, GABRE, GABRG2, GABRP, GABRQ, GABRR1, GABRR2, GABRR3, GCG, GLP1R, GLRA1, GPX3, GRIA1, GRIN1, GRIN2A, GRIN2B, GRIN2C, GRIN2D, GRIN3A, GRIN3B, GRN, GUCY1A1, HDAC9, HIF1A, HMGCR, HRH1, HSPH1, HTR1A, HTR2A, HTR2B, HTR2C, HTR3A, HTRA1, HYOU1, IGF1, IL17RD, IL18, IL1R1, IL6, INS, INSR, IRF3, ITGA2B, ITGAM, ITGAV, ITM2B, KCNH2, KCNH7, KCNJ11, KCNK2, KCNQ1, KDR, KLF2, KLF4, KRAS, LDLR, LEMD3, LIPA, LMO4, LPL, LRP1, LSR, LY96, MAP4K4, MAPK8IP1, MAPT, MAT1A, MEPE, MGAM, MMP3, MMP9, MTHFR, MTR, MYD88, NDRG4, NEFL, NFKB1, NGFR, NHLRC2, NNMT, NOS1, NOS2, NOS3, NOTCH1, NOTCH3, NOTCH4, NOX4, NPC1L1, NPL, NPPA, NPPB, NPY, NR3C1, NR3C2, NRP1, NTRK2, OLR1, OPRD1, OPRM1, ORAI1, P2RY1, PARP1, PCSK9, PDCD10, PDE10A, PDE3A, PDE3B, PDE4B, PDE4D, PDE5A, PDE7A, PDE7B, PGR, PITPNM3, PLA2G4A, PLA2G7, PLAT, PLK2, PLP2, PPARA, PPARG, PREX2, PRKCB, PRNP, PROCR, PROS1, PRTN3, PSEN1, PSPN, PTGES, PTGS1, PTGS2, PTPN5, PUM3, PYGL, RASGRF1, RASGRF2, RHOA, RRBP1, RTN4, S100A12, S100A9, S100P, SCN10A, SCN1A, SCN1B, SCN5A, SCN9A, SCNN1A, SCNN1B, SCNN1G, SCUBE2, SELENOS, SERPINA1, SERPINC1, SERPIND1, SERPINE1, SIGMAR1, SLC12A1, SLC12A3, SLC16A6, SLC18A1, SLC18A2, SLC1A2, SLC25A38, SLC30A3, SLC5A2, SLC6A2, SLC6A3, SLC6A4, SLC6A6, SNAP25, SNCA, SNTA1, SOAT1, STIM1, STIP1, SV2A, TFPI, THBS1, THBS2, TIMP3, TINAGL1, TLR4, TNF, TNFRSF11A, TNFRSF11B, TNFRSF12A, TNFRSF1A, TNFSF11, TNFSF12, TNNT2, TP53, TSPO, TUBA4A, TUBA8, TUBB1, TUBB2A, TUBB4A, TUBB4B, TUBD1, TUBE1, TUBG2, UCP2, UNG, VCAM1, VEGFA, VIM, VKORC1, VSNL1, VWF, XDH, ZFYVE16

Column: 41467_2022_33140_MOESM7_ESM.xlsx-322320_3_data_set_6842451_rh6lh-Charcot-Marie-Tooth_disease
Caption: Based on manually curated information in the Ingenuity Pathway Analysis (IPA) database (Supplementary Data **4**)  Supplementary Data 4
Genes (79): AIFM1, ARHGEF10, ATL1, ATP1A1, ATP7A, BAG3, BICD2, BSCL2, COL12A1, CTDP1, DCTN2, DHTKD1, DNAJB2, DNM2, DNMT1, DYNC1H1, EGR2, ELP1, FGD4, FIG4, GAN, GDAP1, GJB1, GNB4, HADHB, HK1, HSPB8, IFRD1, IGHMBP2, INF2, JPH1, KIF1B, LITAF, LMNA, LRSAM1, MED25, MFN2, MME, MORC2, MPV17, MPZ, MT-ATP6, MTMR2, MYH14, NDRG1, NEFH, NEFL, NGF, NTRK1, PDK3, PDXK, PLEKHG5, PMP2, PMP22, POLG, POLR2F, PRX, RAB7A, REEP1, RETREG1, S100PBP, SBF1, SBF2, SCN11A, SCN9A, SETX, SH3TC2, SLC12A6, SLC25A46, SLC5A7, SPG11, SPTLC1, SPTLC2, SURF1, TNNT1, TRIM2, TRPV4, VCP, WNK1

Column: 41467_2022_33140_MOESM7_ESM.xlsx-322320_3_data_set_6842451_rh6lh-organic_mental_disorder
Caption: Based on manually curated information in the Ingenuity Pathway Analysis (IPA) database (Supplementary Data **4**)  Supplementary Data 4
Genes (1611): A2M, AADAT, ABAT, ABCA1, ABCA2, ABCA7, ABCA8, ABCD1, ABCD2, ABI3, ABL1, ACADM, ACAT1, ACE, ACER3, ACHE, ACLY, ACOT11, ACTA2, ACTC1, ACTN2, ACTN3, ADAM10, ADAM12, ADAMTS1, ADAMTS13, ADAMTSL1, ADAR, ADCY2, ADCY5, ADCY7, ADD3, ADGRA2, ADGRD1, ADGRL1, ADGRL2, ADH7, ADIRF, ADORA1, ADORA2A, ADORA2B, ADRA1A, ADRA1B, ADRA1D, ADRA2A, ADRA2B, ADRA2C, ADRB1, ADRB2, AEBP1, AFM, AGER, AGRN, AGT, AGTR1, AHCY, AHCYL1, AIFM1, AIG1, AIM2, AIMP1, AIMP2, AK1, AKAP11, AKT1, AKT1S1, ALAS1, ALB, ALDH1L1, ALDH5A1, ALDH6A1, ALG2, ALOX15, ALOX5, ALS2, AMPD3, AMPH, ANKRD11, ANKRD2, ANKRD34A, ANXA1, ANXA2, ANXA5, AP1S1, AP1S2, APBB1, APBB2, APBB3, APLNR, APLP1, APLP2, APOA1, APOA2, APOA4, APOB, APOBEC1, APOC2, APOD, APOE, APP, AQP4, AR, ARC, ARG1, ARHGAP32, ARHGDIB, ARHGEF1, ARHGEF7, ARL6IP5, ARMC2, ARMCX2, ARMCX3, ARNT, ARNT2, ARPP19, ARPP21, ARR3, ARSA, ARSB, ARSG, ASB2, ASCL1, ASIC1, ASPNAT, ATAD2, ATF3, ATF4, ATN1, ATP13A2, ATP1A1, ATP1A4, ATP1B1, ATP2A1, ATP2A2, ATP2B1, ATP2B2, ATP2C1, ATP5F1C, ATP6AP2, ATP6V0D2, ATP6V1A, ATP6V1B2, ATP8A1, ATRIP, ATXN1, ATXN2, AVPR2, B2M, B3GALT4, B3GNT2, B4GALNT1, B4GALT5, B4GAT1, BACE1, BAD, BAG1, BAIAP2, BASP1, BAX, BBC3, BBS2, BBS4, BCAS1, BCHE, BCL11B, BCL2, BCL2L1, BCL2L11, BCL6, BCL7A, BCR, BDNF, BECN1, BGN, BHLHE40, BIRC2, BIRC6, BMP6, BRAF, BRCA1, C19orf12, C1QA, C1R, C3, C5, C7, C9, C9orf72, CA1, CA11, CA12, CA13, CA14, CA2, CA3, CA4, CA5A, CA5B, CA6, CA7, CA9, CACNA1A, CACNA1B, CACNA1C, CACNA1D, CACNA1F, CACNA1S, CACNA2D1, CACNA2D2, CACNA2D3, CACNA2D4, CACNB1, CACNB2, CACNB3, CADPS2, CALB1, CALHM1, CAMK2A, CAMK2B, CAMK4, CAMKK2, CANX, CAPG, CAPN1, CAPN2, CAPN3, CAPNS1, CAPZB, CASP1, CASP2, CASP3, CASP4, CASP6, CASP7, CASP8, CASP9, CASQ1, CASQ2, CAV1, CCKBR, CCL27, CCNB1, CCNG2, CCR2, CCS, CCT2, CD14, CD160, CD1D, CD2AP, CD33, CD36, CD38, CD44, CD47, CD48, CD63, CD68, CD74, CD9, CDC42EP3, CDCP2, CDH2, CDK1, CDK2, CDK4, CDK5, CDK5R1, CDKN1A, CDKN1C, CDKN2A, CDS1, CELF2, CELSR3, CEMIP2, CERS2, CETN2, CETP, CFAP45, CFL1, CH25H, CHAF1B, CHAT, CHGA, CHGB, CHI3L1, CHI3L2, CHL1, CHMP2B, CHN1, CHRM1, CHRM2, CHRM3, CHRM4, CHRM5, CHRNA1, CHRNA10, CHRNA2, CHRNA3, CHRNA4, CHRNA5, CHRNA6, CHRNA9, CHRNB1, CHRNB2, CHRNB3, CHRNB4, CHRND, CHRNE, CHRNG, CIITA, CIPC, CIRBP, CKB, CLEC3B, CLEC7A, CLU, CLUH, CNKSR1, CNKSR2, CNKSR3, CNN1, CNP, CNTF, COASY, COCH, COL1A1, COL1A2, COL25A1, COL3A1, COL4A1, COL4A2, COL4A3, COLGALT2, COMT, COPE, COQ2, COQ7, COQ9, CORO2B, CORT, COX5B, COX7A2, COX7B, CP, CPA5, CPLX2, CPNE5, CPT1A, CPT1B, CRABP1, CRAT, CRB1, CREB1, CREB3L1, CREM, CRIM1, CRYAB, CRYM, CSE1L, CSF1R, CST3, CST7, CTC1, CTIF, CTNNA3, CTNNB1, CTSB, CTSD, CTSS, CTSZ, CX3CL1, CX3CR1, CXCL10, CXCL12, CXCL16, CXCL8, CXCR4, CYBB, CYC1, CYFIP2, CYGB, CYP11A1, CYP19A1, CYP26B1, CYP27A1, CYP39A1, CYP3A4, CYP46A1, CYP51A1, CYP7A1, CYP7B1, CYP8B1, CYTH1, DAAM2, DAB1, DAD1, DBNL, DBP, DCD, DCN, DCX, DDB2, DDC, DDX1, DDX42, DDX46, DDX60L, DEGS1, DGKB, DGKZ, DHCR24, DHCR7, DHX9, DICER1, DIRAS2, DLG2, DLGAP2, DLL1, DMPK, DNAAF8, DNAJB12, DNAJB2, DNAJC1, DNAJC13, DNAJC6, DNM1L, DNMT1, DOK5, DONSON, DPP6, DPYSL2, DPYSL3, DRD1, DRD2, DRD3, DRD4, DRD5, DTNA, DUSP5, DYNC1I1, DYRK1A, DYSF, E2F1, E2F5, EDN1, EEF1A2, EEF2, EEF2K, EGLN1, EGR1, EGR2, EGR4, EIF2A, EIF2AK2, EIF2AK3, EIF2B1, EIF2B2, EIF2B4, EIF2B5, EIF2S1, EIF3E, EIF4A1, EIF4EBP1, EIF4G1, ELAVL2, ELMO1, ELN, ELOVL1, ELOVL7, EML1, EMX2, ENO2, ENPP5, ENTPD1, EP300, EPG5, EPHA1, EPHA2, EPHA4, EPHB2, EPHB4, EPHX2, EPOR, ERBB4, ESR1, ESR2, ESRRG, ETFB, ETNPPL, ETS2, ETV4, ETV5, EZR, F10, F11, F11R, F12, F2, F3, F7, F9, FAAH, FABP3, FABP7, FADD, FADS3, FAIM2, FAM107A, FAM117A, FAM149A, FAM171A1, FAM3C, FARSB, FAS, FASLG, FASN, FBL, FBLN1, FBP2, FBXO7, FBXW7, FDFT1, FEM1A, FGF12, FGF13, FGF2, FGF20, FGFR3, FGFR4, FGG, FH, FHDC1, FHL3, FIG4, FIS1, FKBP4, FLOT1, FLOT2, FLRT2, FMN2, FNDC5, FOLH1, FOS, FOSB, FOXF2, FOXG1, FOXN3, FOXO1, FOXO3, FRMD4B, FRRS1, FSHB, FTL, FUBP1, FUCA1, FUS, G3BP1, G6PC1, G6PD, GAB2, GABBR1, GABBR2, GABRA1, GABRA2, GABRA3, GABRA4, GABRA5, GABRA6, GABRB1, GABRB2, GABRB3, GABRD, GABRE, GABRG2, GABRP, GABRQ, GABRR1, GABRR2, GABRR3, GAD1, GAD2, GADD45A, GAL3ST1, GALC, GALNT3, GAP43, GAPVD1, GAS6, GAS7, GATM, GBA1, GBP1, GC, GCH1, GDNF, GEMIN2, GFAP, GGA1, GGA3, GGPS1, GHR, GHRH, GHRL, GIGYF2, GIT1, GJB6, GJC2, GLP1R, GLRA1, GLRB, GLRX, GLS, GM2A, GNAL, GNAO1, GNAS, GNAT2, GNB1, GNB5, GNG3, GNG7, GNGT1, GNPAT, GNRHR, GOLPH3, GPAM, GPD1, GPD2, GPI, GPNMB, GPR107, GPR37, GPR6, GPR83, GPR88, GPRC5C, GPS2, GPX3, GRIA1, GRIA2, GRIA3, GRIA4, GRIK1, GRIK2, GRIN1, GRIN2A, GRIN2B, GRIN2C, GRIN2D, GRIN3A, GRIN3B, GRIP1, GRK2, GRM5, GRN, GSK3B, GTF2H3, GTF3A, GUCY1B1, GYPC, HADH, HADHB, HBP1, HDAC4, HDAC5, HDC, HEPACAM, HERPUD1, HFE, HIF1A, HIKESHI, HIVEP3, HLTF, HMGB2, HMGCL, HMGCR, HMGCS2, HMOX1, HMOX2, HNF4A, HNRNPA2B1, HNRNPAB, HNRNPU, HOMER1, HOXC6, HPCA, HPRT1, HPSE, HPX, HRAS, HRG, HRH1, HRH2, HRH3, HRK, HSBP1, HSD11B1, HSF1, HSP90AA1, HSPA5, HSPA6, HSPA9, HSPG2, HSPH1, HTR1A, HTR1B, HTR1D, HTR2A, HTR2B, HTR2C, HTR3A, HTR3B, HTR6, HTR7, HTRA1, HTRA2, HTT, HYCC1, HYOU1, ICA1, ICAM1, ICAM3, ICAM5, ID3, ID4, IDE, IDH3A, IDO1, IER3, IER5, IFIH1, IGF1, IGF1R, IGF2, IGFALS, IGFBP2, IGFBP3, IGFBP6, IGSF5, IGSF8, IKBKB, IKBKG, IL10, IL12B, IL1A, IL1B, IL1R1, IL1R2, IL1RN, IL2, IL4, IL6, IL6R, ILKAP, IMPA1, INA, INPP1, INPP4A, INS, INSR, IP6K2, IPMK, IREB2, ISG15, ISOC1, ITFG1, ITGAM, ITGAV, ITGAX, ITGB4, ITGB8, ITIH4, ITLN1, ITM2B, ITPKB, ITPR1, ITPR2, IVNS1ABP, JAM3, JUN, JUNB, KANK1, KAT5, KAZN, KCNAB1, KCNAB2, KCNC4, KCNH2, KCNH7, KCNIP1, KCNIP2, KCNJ4, KCNK2, KCNN3, KCNQ1, KCNQ2, KCTD13, KCTD17, KDM3A, KDM5A, KDR, KHDRBS1, KIAA0040, KIF1B, KIF5A, KIT, KLF16, KLF3, KMT2C, KNG1, KPNA5, KRAS, LAMB1, LAMP1, LAMP2, LANCL1, LARP4, LDLR, LDLRAP1, LEP, LEPR, LGALS1, LGALS3, LGR5, LHX2, LIFR, LIMK1, LIPA, LLGL1, LMCD1, LMNB1, LMOD1, LOXL3, LPL, LRAT, LRG1, LRP1, LRP10, LRP1B, LRP3, LRP4, LRP6, LRP8, LRPAP1, LRRK2, LRRN1, LSS, LTB, LTBR, LTF, LUM, LY6E, LY9, LYNX1, LYZ, MACROD1, MAFF, MAG, MAGED1, MAL2, MALT1, MAN1A1, MAOA, MAOB, MAP1B, MAP2, MAP2K4, MAP3K12, MAP3K5, MAPK1, MAPK10, MAPK3, MAPK7, MAPK8, MAPK8IP1, MAPK9, MAPKAPK3, MAPT, MAST3, MB, MBNL2, MBP, MBTPS1, MCU, MECR, MED21, MEF2C, MEF2D, MEGF10, MEIS2, MELTF, MEOX2, MERTK, METTL9, MFGE8, MFN1, MFN2, MGRN1, MICALL1, MICU1, MLC1, MME, MMP1, MMP12, MMP2, MMP9, MN1, MOG, MPDZ, MPO, MRC1, MRPL9, MS4A4A, MS4A6A, MSI1, MT-ATP6, MT-CO1, MT-CO2, MT-CO3, MT-ND1, MT-ND4, MT-ND5, MT-ND6, MT1X, MT3, MTDH, MTHFR, MTNR1A, MTOR, MTR, MTRR, MVK, MYBPC2, MYC, MYEF2, MYF6, MYH11, MYH3, MYH7B, MYH8, MYL5, MYO1B, MYO5A, MYOCD, MYOG, MYOM2, MYORG, MYOZ2, MYT1L, NAE1, NAMPT, NAPA, NAV1, NAV3, NBAS, NBEA, NCSTN, NDRG1, NDRG2, NDRG4, NDUFA13, NDUFA2, NDUFA8, NDUFB2, NDUFB3, NDUFB5, NDUFC1, NDUFS1, NDUFS2, NDUFS3, NDUFS4, NDUFS5, NDUFV2, NEDD4, NEFH, NEFL, NEFM, NEK1, NFATC2, NFATC3, NFATC4, NFE2L1, NFE2L2, NFIL3, NFKB1, NFKB2, NFKBIB, NGB, NGEF, NGF, NGFR, NGLY1, NGRN, NKX2-1, NKX6-2, NME5, NMNAT1, NMNAT3, NMT2, NNMT, NNT, NOM1, NOS1, NOS2, NOS3, NOTCH1, NOTCH2, NOTCH4, NOX4, NPDC1, NPY, NQO1, NQO2, NR1D1, NR1I2, NR3C1, NR3C2, NR4A1, NR4A2, NREP, NRF1, NRG1, NRGN, NRTN, NRXN1, NSG2, NTF3, NTRK1, NTRK2, NTRK3, NXPH1, OCLN, OGN, OGT, OLR1, OPA1, OPN1SW, OPN4, OPRD1, OPRK1, OPRM1, OPTN, ORC2, OSBPL10, OSBPL8, OTC, OXR1, P4HA1, PACRG, PACS2, PAK1, PAK3, PALM, PANK2, PARP1, PARP15, PASD1, PAWR, PBX1, PCDH7, PCNA, PCTP, PDCL, PDE10A, PDE1B, PDE3A, PDE3B, PDE4B, PDE4D, PDE4DIP, PDE5A, PDE6B, PDE6C, PDGFB, PDGFC, PDGFRB, PDIA3, PDK1, PDK2, PDK3, PDLIM1, PDLIM7, PDP1, PENK, PEX7, PFDN1, PFKFB1, PFKP, PGAM2, PGF, PGR, PGRMC1, PHB1, PHF1, PHLPP2, PHYH, PHYHD1, PIAS2, PIAS3, PICALM, PIK3IP1, PIK3R1, PIN1, PINK1, PIP4P2, PKIA, PKM, PLA2G2A, PLA2G4A, PLA2G6, PLAT, PLAU, PLCB1, PLCG2, PLD3, PLEKHG2, PLK2, PLOD2, PLP1, PLP2, PLPPR4, PLSCR4, PLTP, PLXNA2, PMP22, PNKD, PODXL, POLB, POLG, POLR1C, POLR2I, POLR3A, POLR3B, PON1, PON2, POU3F1, PPARA, PPARD, PPARG, PPARGC1A, PPARGC1B, PPM1B, PPP1R1B, PPP1R3A, PPP3CA, PPP3R1, PPRC1, PPTC7, PRDM2, PRDX1, PRDX2, PRDX6, PREPL, PREX1, PRIM2, PRKACA, PRKACB, PRKAR1A, PRKAR2A, PRKAR2B, PRKCA, PRKCB, PRKCD, PRKCE, PRKCG, PRKCZ, PRKDC, PRKN, PRKRA, PRNP, PROS1, PRPH, PRR5, PRRT2, PSAP, PSEN1, PSEN2, PSMB6, PSMB9, PSME1, PSPN, PTBP2, PTDSS1, PTEN, PTGER3, PTGER4, PTGES3, PTGS1, PTGS2, PTK2B, PTPN3, PTPN5, PTPRE, PTPRZ1, PUM1, PVALB, PYCARD, QPCT, RAB11A, RAB14, RAB39B, RAB3A, RAB5A, RAB6A, RACK1, RAD54L, RANBP1, RANBP9, RAP1GAP, RARA, RARB, RARG, RASD2, RASGRF1, RASGRF2, RASGRP2, RASL12, RBFOX1, RBP4, RCAN1, RCC1, RDH12, REG1A, RELA, RELB, RELN, REPS1, RERE, RET, REV1, RFX4, RGS14, RGS2, RGS4, RGS9, RHBDF1, RHOA, RHOB, RHOBTB3, RIMS1, RIPK2, RNASEH2A, RNASEH2C, RNF10, RNF114, RNF14, RNF5, RNF6, ROCK2, ROM1, RPH3A, RPL17, RPS6KA5, RRAD, RREB1, RRS1, RS1, RTN1, RTN2, RTN3, RTN4, RTN4R, RUNX1, RUNX3, RXRB, RXRG, RYR1, RYR2, RYR3, S100A10, S100A13, S100A4, S100A6, S100A9, S1PR1, S1PR2, SAG, SAMHD1, SAP18, SAT1, SATB1, SCAMP5, SCARB1, SCARB2, SCD, SCG2, SCG5, SCN10A, SCN11A, SCN1A, SCN1B, SCN2A, SCN2B, SCN3A, SCN3B, SCN4A, SCN4B, SCN5A, SCN7A, SCN8A, SCN9A, SCUBE2, SDC1, SDC4, SDHB, SEC24A, SELENBP1, SELENOF, SELP, SEMA3A, SEMA5A, SERGEF, SERPINA1, SERPINC1, SERPINE1, SERPINE2, SERPINF2, SERPINI1, SETDB1, SETX, SEZ6, SGK1, SGTA, SGTB, SH2D2A, SH3BP4, SH3GL2, SHANK3, SHROOM3, SIGMAR1, SIN3A, SIRT1, SLC10A1, SLC12A3, SLC16A3, SLC16A9, SLC17A4, SLC17A7, SLC18A2, SLC18A3, SLC19A3, SLC1A1, SLC1A2, SLC1A3, SLC1A4, SLC1A6, SLC1A7, SLC20A2, SLC25A19, SLC25A23, SLC25A38, SLC25A6, SLC27A1, SLC2A1, SLC2A2, SLC2A4, SLC30A10, SLC30A3, SLC32A1, SLC35D3, SLC52A2, SLC5A7, SLC6A2, SLC6A3, SLC6A4, SLC6A6, SLC7A11, SLC7A2, SLC7A6, SLC9A6, SLCO2A1, SLIRP, SLIT2, SLMAP, SMAD6, SMIM19, SMPD1, SMTN, SNAP25, SNAP29, SNAP91, SNCA, SNCAIP, SNCB, SNCG, SNRNP70, SNTA1, SOAT1, SOCS5, SOD1, SORL1, SORT1, SOX2, SOX4, SOX9, SP1, SPAM1, SPARC, SPARCL1, SPG11, SPG21, SPOCK3, SPON1, SPP1, SPTLC1, SPTLC2, SQSTM1, SRD5A1, SREBF1, SREBF2, SRF, SRM, SRPK2, SRPX, SRRM2, SST, SSX2IP, ST14, ST3GAL5, ST8SIA1, ST8SIA2, ST8SIA3, ST8SIA4, STAP1, STAR, STARD10, STARD4, STAT3, STIM2, STIP1, STOM, STRN3, STRN4, STUB1, STX2, STXBP1, STXBP5, SUB1, SUCLA2, SUMO3, SUSD1, SV2A, SYK, SYN1, SYN2, SYNJ1, SYNPR, SYP, SYPL1, SYTL4, SYVN1, TAC3, TAF13, TAGLN, TARDBP, TBK1, TBP, TBR1, TCERG1, TF, TFCP2, TFRC, TGFBR2, TGFBR3, TGM1, TGM2, TH, THBS1, THBS3, THY1, TIMM22, TIMM50, TIMP1, TIMP3, TLDC2, TLR2, TLR4, TM2D1, TMED10, TMEM106B, TMEM200C, TMEM63A, TMTC4, TNF, TNFAIP3, TNFRSF1A, TNK2, TNNC1, TNNC2, TNNI2, TNNT1, TNR, TOM1, TOMM70, TOX3, TP53, TP53BP1, TP73, TPD52L2, TPH1, TPM3, TRAF6, TRAK2, TRAM1, TRAM2, TREM2, TREX1, TRIB3, TRIM27, TRIM7, TRIO, TRPM7, TSC22D3, TSHZ1, TSHZ2, TSHZ3, TSPAN8, TSPO, TTR, TUBA4A, TUBA8, TUBB, TUBB1, TUBB2A, TUBB2B, TUBB4A, TUBB4B, TUBD1, TUBE1, TUBG2, TUFM, TYMP, TYROBP, UBAC1, UBB, UBE2D4, UBE4B, UBQLN1, UBQLN2, UBXN4, UCHL3, UCK2, UCP2, UFM1, UGCG, ULK2, ULK4, UNC13C, UNG, UPF1, UPF3A, UPF3B, UPP1, UQCRB, UQCRC1, USP13, USP2, USP24, USP36, USP37, VAC14, VAMP1, VAPB, VCAN, VCP, VDAC3, VDR, VEGFA, VIM, VKORC1, VLDLR, VPS11, VPS13A, VPS13C, VSNL1, VWF, WASF1, WDFY3, WDR45, WDR7, WNK1, WWTR1, XIAP, XK, XPA, XPO7, XPR1, YBX1, ZBTB16, ZBTB44, ZC3HAV1L, ZFP36L1, ZFP36L2, ZFP64, ZIC5, ZMYND8, ZNF184, ZNF214, ZNF215, ZNF239, ZNF280B, ZNF385B, ZNF597, ZNF599, ZNF660, ZNF7, ZNF706, ZNF784, ZP2, ZSWIM6
